Gene lists read by software from the paper's tables and supplementary files (Rummagene). Names were converted to human gene symbols, whatever the organism studied; row order is not kept.

Genes (8): IL6 RIGI MX1 TRIM25 IL2 DHX58 TNF SMOC1
Column: viruses-12-00307.nxml--Primer_Name
Caption: Ct method to analysis the relative mRNA expression level [40]. Primers are shown in **Table 2**  Primers used for RT-qPCR analysisIL-1BIL-6IL-8IL-2RIG-ILGP2MX1OASSTA1IFN-βTRIM25TNFIPS1

Paper: PMC7150756
